Gene lists read by software from the paper's tables and supplementary files (Rummagene). Names were converted to human gene symbols, whatever the organism studied; row order is not kept.

Genes (19): FBLN1, SPRY2, RECK, ATP8B2, EFEMP1, GAPDH, FAP, THBS2, SFRP4, STC1, HSPA6, CDH4, COL1A1, CCL5, PMAIP1, DUSP5, CXCL12, HSPA5, MMP1
Column: cddis2016224a.nxml--Gene_ID
Caption: genes and GAPDH as an internal control. All the primer sequences are reported in **Table 1**  Quantitative RT-PCR primersEFEMP1SFRP4CCL5ATP8B2COL1A1THBS2FBLN1RECKCDH4PMAIP1MMP1SPRY2DUSP5HSPA5HSPA6STC1αSMAFAPSDF1GAPDH

Paper: PMC4973361
